Paper: PMC7072436
Source: Rummagene, which extracts columns of genes from supplementary tables. Genes are given as human symbols even where the study used another organism, and not in the table's order.

Column: cancers-12-00306.nxml--Gene
Caption: damaging mutations impairing TP53 function; CAL27 and FaDu additionally have damaging mutations in CDKN2A (**Table 1**)  Mutational profile of cell line models. For models shown in the study, mutational profile is provided, in reference to frequency of most commonly mutated genes in HNSCC, based on analysis of HNSCC provisional dataset (as of November 2019). Mutations were called as likely damaging (red) versus likely tolerated or of uncertain significance (black) based on use of pathogenicity prediction scores obtained through Annovar (see Methods) and variant annotations accessible in publicly available databases, including the Cancer Cell Line Encyclopedia (CCLE), gnomAD, ClinVar, and OncoKB. SCC61 contains a polymorphism, P72R, associated with altered TP53 function [24]% SamplesTP53CDKN2ACASP8p.V460VFAT1HUWE1HLA-Ap.E87Kp.E87DEP300p.M2015ICREBBPHRASAJUBATGFBR2HLA-Bp.D54Gp.Q94HDYSFKDM6ARAC1PTENZNF233
Genes (17): CASP8, TGFBR2, RAC1, PTEN, HRAS, AJUBA, HUWE1, DYSF, HLA-A, ZNF233, FAT1, CDKN2A, TP53, KDM6A, EP300, CREBBP, HLA-B
